Gene lists read by software from the paper's tables and supplementary files (Rummagene). Names were converted to human gene symbols, whatever the organism studied; row order is not kept.

Genes (23): AKT2, ARHGEF25, C1QTNF6, COL1A1, COL1A2, COL5A1, CTNNBIP1, DPP4, IGF1, LASP1, LOXL2, MDM2, MYC, NFIA, REV3L, ROBO1, SAPCD2, SIRT1, SLC25A15, SNIP1, STAT3, VAMP7, VEGFA
Column: 12094_2022_Article_2978.nxml--Target_genes
Caption: As was already ascertained, miR-29a-**3**  The functions and proven mechanisms of miR-29a-3p in the biological processes of cancers–STAT3DPP4DIXDC1/WntKDM5B1VAMP7VEGFCOL1A2LTβR/NF-κBLOXL2HIF-1α、ANGPT2LOX、VEGFAREV3LC1QTNF6AKT2SAPCD2AGR2/HIF-1αTRAF4/5DNMT3A、DNMT3BSNIP1DNMT1/SOCS1/NF-κBSIRT1VEGFA/CDC42/PAK1DNMT3B/SOCS1/NF-κBCOL1A1COL5A1SLC25A15MYCWnt/β-catenin pathwayOTUB2/TRAF6/NF-κBIGF1LASP1NFIAROBO1PDGFC、PDGFAMDM2GEFTSOCS1/STAT6FOXO3/AKT/GSK3βCTNNBIP1PC4SUV420H2/H4K20/CTGF/EGR1

Paper: PMC9941256
